Paper: PMC5654756
Gene lists read by software from the paper's tables and supplementary files (Rummagene). Names were converted to human gene symbols, whatever the organism studied; row order is not kept.

Column: bhw394.nxml--Protein_location
Caption: their location at the synapse, the level of expression and developmental stage (see Table **4**)  Summary of expression of mRNA for neurexins and associated proteinsCBLN1NXPH1CBLN2SNAP25CASKNLGN2LRRTM2LRRTM3LRRTM1DLG4SHANK1SHANK2
Genes (10): CBLN1 NRXN1 SHANK3 NLGN4X NLGN3 NLGN1 NRXN3 SYP NRXN2 LRRTM4

Column: bhw394.nxml--Expression_normalized_RPKM
Genes (13): LRRTM3 LRRTM1 NLGN1 NRXN2 CBLN2 SHANK1 LRRTM2 SHANK3 CASK NLGN4X NXPH1 SYP SHANK2

Column: bhw394.nxml--9_PCW
Genes (12): SHANK1 SNAP25 CBLN1 CASK LRRTM2 CBLN2 LRRTM1 NXPH1 LRRTM3 DLG4 NLGN2 SHANK2
